Paper: PMC12048343
Source: Rummagene, which extracts columns of genes from supplementary tables. Genes are given as human symbols even where the study used another organism, and not in the table's order.

Column: 44386_2025_Article_9.nxml-Table_2-Mitochondrial_Function
Genes (9): API5 BLMH NDUFA13 NDUFB4 NDUFC2 NDUFS5 PRDX3 SLC4A10 UQCRFS1

Column: 44386_2025_Article_9.nxml-Table_2-Protein_Peptide_Aggregate_Clearance
Genes (9): CCT2 EIF5A GRPEL1 PSMD3 RAB8A SMCR8 TRPV2 UBE2L3 VBP1

Column: 44386_2025_Article_9.nxml-Table_2-Synaptic_Plasticity
Genes (8): ALCAM DLGAP2 HTT ITSN1 NPTXR PLCB1 PPP3R1 SNAP29
